Source: Rummagene, which extracts columns of genes from supplementary tables. Genes are given as human symbols even where the study used another organism, and not in the table's order.

Genes (28): POLR2K, OSR2, KCNS2, GRHL2, ANKRD46, LAPTM4B, ERICH5, NIPAL2, FBXO43, SNX31, SPAG1, MTDH, NCALD, STK3, RGS22, RPL30, RRM2B, RNF19A, PABPC1, CPQ, YWHAZ, ZNF706, RIDA, MATN2, VPS13B, UBR5, POP1, COX6C
Column: PATH-248-476-s004.doc-0-Gene_symbol
Caption: Mb on chromosome 8 containing 28 annotated genes (Figure 1B; see supplementary material, Table **S2**)  Table S2 Genes involved in the chromosome 8q22.3 amplicon in urothelial carcinoma of urinary bladder (UCUB)  Click here for additional data file

Genes (8): YWHAZ, CASP3, CASP7, PARP1, GAPDH, BAK1, CASP10, BAX
Column: PATH-248-476-s003.doc-0-Gene_symbol
Caption: real‐time qPCR (Thermo Fisher Scientific) with the primers as listed in supplementary material, Table **S1**  Table S1 Sequences of oligonucleotide primers used in this study  Click here for additional data file

Paper: PMC6767422
